Paper: PMC6196267
Source: Rummagene, which extracts columns of genes from supplementary tables. Genes are given as human symbols even where the study used another organism, and not in the table's order.

Column: fnmol-11-00380.nxml--Gene
Caption: Table **1**  Sequence and supplier information of primers usedRPL13APGK1GeneGLRA1GLRA2GLRA3GLRB
Genes (6): GLRA1, GLRA2, GLRA3, GLRB, PGK1, RPL13A
